Source: Rummagene, which extracts columns of genes from supplementary tables. Genes are given as human symbols even where the study used another organism, and not in the table's order.

Genes (22): AQP1, AOAH, ELMO1, EEF2, IGF2BP3, RAPGEF5, FOXP2, DNAH11, IFRD1, CRHR2, SCRN1, TAX1BP1, EIF2B5, SEPTIN7, IL6, MYC, TRIL, DNAJB9, NT5C3A, HAS2, NOD1, ZNF277
Column: pone.0075242.s007.docx-0-Gene
Caption: was measured (19 candidate genes from Cfa14, two from Cfa13 and two housekeeping genes, **Table S5**)  Primer list for candidate gene expression. (DOCX)  Click here for additional data file

Paper: PMC3793984
